Gene lists read by software from the paper's tables and supplementary files (Rummagene). Names were converted to human gene symbols, whatever the organism studied; row order is not kept.

Genes (5): C3 C4A C5 C6 C7
Column: 41598_2022_Article_11306.nxml--Level
Caption: (SCI) is associated with a drastic reduction of upper extremity function, especially in the hands**1**  Demographic and baseline AIS score as well as the mean, SD and N of maximum grip force (in Newtons) across all baseline trials (6 weeks) for each subjectC3C4C5C6C7

Paper: PMC9095635
